Gene lists read by software from the paper's tables and supplementary files (Rummagene). Names were converted to human gene symbols, whatever the organism studied; row order is not kept.

Genes (18): TNFRSF11B, ANKRD34A, AMELY, FAM131C, ATP6V0D2, FRMD1, TM4SF19, IYD, TMEM215, GPX2, MMP9, KRT27, TREH, SLIT1, OCSTAMP, RIPK4, SPP1, MYBPH
Column: fgene-16-1571393.nxml-TABLE_1-Gene_a

Genes (10): ATF3, RUNX1, KIT, CSF1R, CLU, OLR1, KERA, LGALS3, HMGCR, PCK1
Column: Table1.xlsx-S3_Table-Supplementary_Table_S3_Genes_selected_for_RT-qPCR_validation_carried_out_on_Iberian_pigs_primer_name_sequence_and_amplicon_size

Genes (411): CPSF6, CYBB, SLAMF8, SEMA6C, RGS9, XK, CHAC1, ZNF853, TPM1, TRIM63, UNC5A, SCIN, PPARGC1A, OLR1, ANKRD35, KLHL40, LINGO1, TUFT1, CTSD, S100A6, ST14, SH3BP2, MSR1, DOK2, ADRA2A, MLXIP, GFM1, REEP1, PLEKHG6, TUBA4A, ACTR3, PRND, KCTD11, SQLE, ATP6V0D2, CD9, CNKSR1, NCF2, NCBP1, PDE4C, SLC11A1, AP1S3, FAM20C, TYROBP, IL13RA2, USP28, SLCO3A1, P2RY2, CA4, DNAI3, DNMT3L, BCL2A1, FAM184B, CA10, LPXN, AKAP1, PTGES3L, ASB14, SLC37A2, YBX3, ST8SIA5, PEX26, FRAS1, FHL3, PROX1, DNAH3, PRKAA2, KCTD8, PDE4DIP, CORO6, MYO1F, RBM47, BCL6, PWWP3B, SLC16A12, CA3, LIPG, IL1R2, TREM2, NRTN, DCSTAMP, CLCN4, HK2, PYGM, COCH, ASB2, KCNJ8, CCNG2, ITGB1BP2, TMEM38B, CAPN8, ASB10, KCNJ2, EDNRB, NT5C1A, NKG7, TRIM7, SLC27A1, MSC, SH3TC2, CCR1, FGF16, CARNS1, JPH1, IL7, USP43, FERMT3, CAND2, SOAT1, SHISA2, FBP2, NYAP2, CD37, TCN1, NCS1, KCNRG, FAM78A, PIK3AP1, ACSM5, MAFA, S1PR3, TRIB3, HMGCS1, RPS6KA1, ADIPOQ, INTU, MOCOS, ENTREP1, GPATCH4, ZNF106, SLC9A2, SLC38A3, SCN4A, SLIT1, KCNQ1, SHC3, GIPR, ARHGAP30, UBASH3B, ADRB1, RAB7B, GMFG, MID1IP1, KANK4, FAXDC2, MAPK12, TREH, MTUS2, LGALS3, CHST1, SDSL, BMX, LRP8, GIMAP2, NT5E, SYPL2, GNAZ, RBFOX1, CAPG, TBATA, NECAP1, WFS1, AMPD1, WWP1, HACD4, ATP8B4, CPT1C, AIF1, STX3, NPTX1, TLR8, VASH1, FBN2, ASPNAT, MCUB, CPM, KLHL33, C3, DYRK1B, NRXN1, KY, GANC, SVIL, SLC8A3, HIF3A, ADAM8, SLC16A3, P2RY11, OCSTAMP, SYNPO, PTPRR, FBXO40, PPP1R3G, ZFAND5, PRKAB2, CTSZ, HTRA3, RNF125, OBSL1, RHBDF2, CD180, RCSD1, CLIC5, PEG10, ENPEP, KLHL21, NPAS1, ANK1, GRN, ALDH2, MMP9, NCEH1, CLEC5A, CLU, CPQ, IL1RAPL2, ABCA5, ACSM3, RHOBTB1, AKAP6, ADAM7, ZBTB44, NCKAP1L, FSTL5, ODAD4, LRRC7, RAVER2, E2F6, MAOB, MST1R, SLAMF6, SIX4, SH3GL2, CYBA, TNK1, ADAMTS7, TBXA2R, DNASE2, NRSN1, PLEK, RCOR2, PRKAG3, RBP7, KCNC4, GALNT15, PLPPR1, LBX1, MFSD12, NABP1, SLC22A23, GAS2L2, EGF, KCNH3, SLC22A16, GLCE, TGM2, NFE2L3, HGF, KLKB1, GLA, CLEC7A, NDRG2, LHX6, AGFG2, ASB4, DYRK2, PTX3, PGM2L1, VIM, RNF157, SPI1, GSN, PHKG1, HSPA13, FZD7, ASB5, LCP1, MPV17L, B3GNT4, HOXA3, FAM222A, KIT, PADI2, AMBN, PHKB, NKAIN1, PTP4A3, MC5R, FLT4, ASB15, PTGR2, FRZB, NUP62CL, TLR9, SLC38A4, CACNA2D1, CPPED1, STRADB, RGS13, GNPNAT1, MSS51, ANKRD33B, RAP1GAP, ITGB2, ABLIM2, KLHDC3, ASB16, STARD4, HOMER1, RFLNB, GPX2, CD1E, PDK4, MMP12, BTBD1, SIGLEC1, GRB10, CDC34, NOS2, ANKRD34A, MYBPH, SDS, OBSCN, AQP9, TCIRG1, PDE4B, AGTR1, RRAGD, CAMSAP3, RASSF4, ITGAM, LOXL1, FJX1, STXBP5L, HMG20B, PHF21B, FILIP1L, HES4, ADA2, RGS10, KLHL38, FCER1G, LRRN3, PRSS35, CDKL1, SYT2, CKMT2, SUCNR1, NFAM1, C1QL2, HCLS1, AMOT, SLPI, TLE3, VAV1, RHPN1, MUSK, HMGCR, NRAP, LAT2, TNFRSF11B, HS6ST2, PDXP, IRS1, IFI30, GYG1, KBTBD8, CASZ1, CHGA, KCNQ5, CD48, CTSS, CD84, PI4K2A, CTSB, RARRES1, MTMR7, SLITRK6, CD300C, ANGPTL4, ZFYVE28, PFKM, HOXA9, MFAP3L, HSDL2, CTSH, GPR137B, DAPK2, CSGALNACT1, CDH1, FEM1A, WHRN, S100A4, COTL1, MTCL3, MAMSTR, BMP5, SPP1, NDRG1, POPDC3, SCX, C6orf132, JOSD2, SLCO5A1, ASB11, TM4SF19, BANK1, SLC25A4, GPNMB, ROBO1, GARIN1B
Column: Table1.xlsx-S5_Table-Unnamed_1

Genes (922): WNT2, HTRA3, DPY19L1, RGS11, CKAP2, NME9, SLC1A1, ZGRF1, GNAT1, FAM174B, RPH3A, KIF15, GRHPR, ECI2, KRT27, RACGAP1, ARL4C, CLVS1, HOXB4, PRIMA1, SLC60A1, ACOXL, FKBP10, PCK1, KIF14, KLF2, NDC80, RAB44, KIFC1, RASSF10, MFSD12, TNC, KANK4, PLCH1, CD300LB, TMEM215, MT-ATP6, RIMKLB, TIMP1, G6PD, KIF4A, ME1, SYBU, CTHRC1, SLC26A7, TIGAR, E2F8, HOXB3, KCNAB2, TBATA, SCARA3, UQCR10, LRRC4C, COL14A1, XKR4, ECT2, CENPA, PI15, SLC45A3, SLC46A2, MMP27, MCM2, CDCA8, NCF2, ITIH5, F5, FANCC, LMNB2, C16orf46, ARHGEF39, STMN1, UBE2T, CILP, UBE2C, SERPINE2, NFE2L3, HEPACAM, KIF20A, ASF1B, NPTXR, PTK7, TRPM5, EPHB1, TLR8, ADAMTS5, SPATA6L, TIGIT, MTFR2, C1QTNF3, CD180, UHRF1, F2, FMOD, CISH, NKG7, STXBP5L, E2F1, MOB3B, LRRC7, BMAL1, NCEH1, CXCL10, KCP, RUNDC3B, FMO1, MS4A10, VAV1, PKIB, P2RY12, TROAP, CDKL2, SEMA3A, ZMAT4, PLEKHG4, KCNH3, PTPN7, SLCO6A1, CD44, PRC1, AEN, TIAM1, BAIAP2L1, CALHM6, RMI1, AMBN, E2F2, CCDC146, SHCBP1, SLC16A11, P2RX5, SACK1D, RNF227, ASPHD2, CDCA7, POLE, SFRP4, HMGCR, CSTB, CKAP4, SFT2D1, C9orf152, GUCY2D, KCTD15, VCAN, KIF12, CYP2D6, DCLK1, ACOT7, STX11, SYT3, GMFG, CRYM, TYROBP, LHFPL2, NECAP1, CENPL, NBEA, ADAMTS2, NEK2, GIMAP4, TRHDE, RGS9, KLKB1, CDK13, MAP7D2, LAYN, SPTBN5, KIT, DLL1, NFAM1, SLC7A10, ATP8A2, SLC6A13, CCNB3, RPS6KA1, WSCD1, PTGER2, MTURN, GIMAP8, PLCH2, POLQ, CKS2, COL18A1, POPDC1, PIM3, RECQL4, TIMD4, ATP8B4, TREH, GAB2, HK2, MYBPC3, MYBL1, ACP5, CHAF1B, KIF24, CBS, ELOVL6, SLC37A2, TF, ASPN, AIFM1, CYP4V2, BMP6, SLC16A14, BTK, MCM4, GIPR, KCNK13, HSPB1, FGF18, GPIHBP1, CLEC7A, CHI3L2, IL27RA, PKN3, PBK, CARD10, SLC27A6, TMEM229A, RUNX1, ATP5F1A, NOX5, PRDX3, LRRC17, NOS3, HTR3A, MCM3, SLC20A1, PRSS35, CDT1, PANK3, HMGA1, TFRC, CYP2S1, LAMC2, KNTC1, WTIP, ADIPOQ, HELLS, TPX2, CMKLR1, AFAP1L2, PRELP, SLC6A6, CKAP2L, SOX10, SRGN, SMOC1, HTRA1, DEPP1, LEPR, ZNF367, SLC7A7, P2RY11, CCNG2, SLITRK6, INSIG1, CLU, ACSL1, RGS22, FGD6, PCED1B, CCDC88C, LAPTM5, TXNRD1, PIF1, MSR1, HSPH1, GINS1, BEND6, TUBB6, ADGRB3, FBXO5, CFAP263, SPAG16, IFI30, SGPP2, CCSAP, ATG9B, PGAM1, COTL1, STYK1, TCEAL9, CDC20, ABCD2, MSC, CLSPN, SLC25A1, WFDC1, MT-CO3, APOM, RHBG, TMC1, PEX11A, FASN, NR1D1, LRRN3, SOAT1, AKAP5, TTYH2, NEIL3, TM4SF19, TNFSF18, KCNN2, SHC3, CFAP65, SERINC2, P4HA3, JCAD, CADM1, PPP1R9A, SCN8A, NPTX1, TCF19, STC1, VANGL2, EMG1, PLEKHA6, CCDC68, MAN2B2, SOX9, KIF18B, ITGA8, CCL11, LRIG3, GALNT5, HAUS4, CYP1B1, SOD2, TIMELESS, SLC5A6, C1QL2, CCR1, MMP9, SDR16C5, XCR1, LIMCH1, LPXN, KIF23, PTPRF, CLEC5A, DACH2, CTSB, SLC17A9, EME1, PGLYRP2, AMELY, CHST3, SYT1, RAD54L, SH3YL1, PSMC3IP, FCER1G, STX3, DYNLT5, DNASE2, PARPBP, PLK1, MPV17L, VSIG4, BHLHE40, LIPG, C1QC, CPQ, CDC6, TOP2A, TLR9, MARVELD2, ZMAT1, PCYT2, CDCA3, C3, GRN, HES4, CBFA2T3, GNAZ, NRXN1, ESPL1, RGS1, MFAP5, PTPRO, CTSH, RNF207, B4GALT5, E2F7, SOX7, ORC1, RALGPS2, SPC24, SERPINA6, CPSF6, PTCH2, MX1, RGMA, DPYSL5, NCKAP1L, MEIG1, ASPM, DLGAP5, DCSTAMP, CPPED1, KCNQ1, DCLRE1B, FKBP4, COL21A1, DNAH10, TREX1, TFEC, CIT, RHNO1, CTH, CTSS, GRIK5, GPR34, CDHR1, NLRP3, SIGMAR1, CEP55, NMB, BRCA2, ADCY7, ARHGEF37, ST3GAL5, PLK2, ADGRF5, MYO1F, UQCRC1, FBLIM1, NPAS1, FRMD5, MTBP, FZD8, RWDD2A, ACO2, MICALL1, SLC25A5, FABP3, PPP1R3C, SLC11A1, TSPYL4, SDK1, STARD4, ACAT2, CDKN2C, ADM, NTN1, CCDC38, WHRN, TP53INP2, ENDOU, C7, GFPT2, PRKAR2B, NUF2, QPCTL, HIF3A, CEACAM16, ZNF704, AMPD3, COL1A1, DPT, MX2, APBB1IP, ST14, EFHD2, MFAP2, FAM131C, GRIA2, S100A4, STAB1, NT5E, ASPNAT, OLR1, LMNB1, HASPIN, NOVA2, P3H3, CGAS, CD274, PLIN2, ARRDC4, ANKRD49, PLCB4, EZH2, HSD17B12, LAMA5, KIAA0930, SGK1, KIF11, EDIL3, TICRR, PDE2A, DEPDC1, AHCY, C1orf210, PDCD1LG2, LCP1, ARHGAP30, AIFM3, PHF19, DNAJC6, MIS18A, VCAM1, PHEX, DUOX2, INTU, ZBTB1, NT5C3B, MCM6, COL1A2, CDKN3, DNAJA1, AKAP12, PREX1, MEOX1, MYLIP, EXO1, RALYL, CDCA5, PRR11, MCM10, SPOCK2, FMN1, ARHGAP20, IL15, IDI1, SPON2, PTGER4, TBXA2R, BCL2A1, TSKU, ARRDC3, RIPK4, MTHFD2, EMILIN2, PDE6C, SEZ6L, CD163, TLR2, CENPM, CATSPERD, SMC4, HEXA, LOXL3, FFAR4, KIF2C, GPRC5A, SLC12A5, NEBL, UBASH3B, PI4K2A, ACTR3, H2AC8, PFKFB1, SCD, LURAP1, RGSL1, CPM, CENPN, SERPINB8, RGS13, IGFBP4, SLAMF6, HOXB7, RFLNA, RCOR2, KIF1A, MGP, MDH2, PLEKHA7, REEP1, BUB1, MT-CO1, IGSF6, NFIL3, CCL26, NCAPG, CYRIA, PPTC7, FANCA, OPRD1, MAD2L1, BUB1B, ABCD1, MASP1, BBS10, IL17D, CCNB1, LGALS3BP, NPAS3, LHX6, ST3GAL1, NHERF1, LTBP2, GSDMB, DLGAP1, GAS7, CYP1A1, GPR153, HSD11B1, GRAMD1B, ST6GALNAC2, DHRS9, TAS1R3, EMP3, RAD51, CENPU, ZNF385C, TSKS, F8, NTM, CMKLR2, BCO1, RRAGD, PLXNB3, ATF3, PSRC1, GPSM2, MACROD2, OLFML2B, RGS4, PORCN, DSCC1, CYB561, OIP5, BCAS4, SPRY3, CHTF18, SCIN, CLDN5, FOXM1, C5, ZNF792, PAPLN, KIF18A, OLFM3, H1-3, IYD, ATAD2, ARHGAP18, MELK, IKZF4, DNAH2, GLIS3, TMEM132A, PAH, COMT, GAREM2, LEAP2, GEN1, ARSB, USP43, FNDC1, ADAM8, DENND1C, CDC25B, MRC1, KYNU, HAO2, AK7, COLEC12, RMI2, CYP7A1, FAM110D, TMEM273, CUL7, RRM2, CAPG, TNFSF8, IKBKE, RNF152, AQP3, TGFBI, MVD, CD101, AQP9, PYCARD, TENT5A, SDCBP2, BIRC5, BEX1, VSIG2, ASIC1, KMO, ARHGAP22, SPP1, ADA2, COL16A1, CENPF, MOCS1, RUBCNL, ITGAM, PIMREG, CD84, RNF125, TMEM198, PIK3AP1, ITGB2, ATP6V0D2, ISLR, TMEM59L, EPHA4, RSPH6A, RGS10, FERMT3, C1QB, BLNK, ODAD4, TKT, ZNF536, SALL2, NXNL1, FJX1, MEI4, NYAP2, P2RY2, MGAM, RASSF4, NTN5, ARFGEF3, ECM1, LRRTM4, HK1, NNT, ANGPTL8, DIAPH3, SPI1, RASGRP4, SFRP2, ADAMTSL1, CHD5, HNF4A, GUSB, S1PR3, ADAM19, AIF1, POSTN, SGCA, HSPA4L, EBP, KCTD11, SLC25A11, ATP6V1A, RAB7B, VILL, CRIM1, CD48, SH2D3C, HMGCS1, CA4, PDHB, TUBB4A, FAM20C, CXCL14, ADIRF, CCNF, ANLN, IL2RG, KCTD19, RASGRF2, MT-CO2, PLEK, XRCC2, ATF5, ETV7, CRLF1, CSF1R, ADCY8, CD320, AMDHD1, MXD3, UBE3C, EVI2A, ACLY, ARAP3, CHRNA9, RDH5, KCNIP1, MMP16, LRRC75B, GIMAP2, MAFF, C19orf38, UNC13B, SLC15A3, TREM2, WEE1, CRABP2, OCSTAMP, SKA1, LOXL1, NTF3, GRB14, TTK, P3H4, BCAT1, SGO1, STIL, C1QA, CD22, SLC2A4, HID1, MRAS, ACACA, HGF, BBOF1, DOK2, OTULINL, RGS2, HCLS1, ZNF354B, CREB5, TLN2, MMRN2, CD86, CYBB, ARHGAP44, KERA, PLXNC1, LMTK1, MRC2, QTRT2, CYCS, OLFM1, CD53, MND1, MAFG, MASTL, ADAM2, AZIN2, CCNB2, MYBL2, CLSTN3, GLA, CENPE, CD200, KIF22, HSPA8, PPP1R3B, GPNMB, C1orf185, IQGAP3, MYZAP, FANCD2, RARRES1, ARK2C, MTHFD2L, RHBDL3, LUM, ALDH4A1, ACO1, CDK1, ADGRA3, VASH2, SUCNR1, PCLAF, ARSG, SLAMF8, FAM124B, ERG, C1QTNF12, CD209, GPX7, MS4A7, LAT2, IHO1, TK1, AKAP3, MID1IP1, HJURP, IGFALS, SLC25A22, ADRB1, ECHDC1, TIPE2, ITGA11, DLL4, KCNN4, ACVR1C, AK8, ZNF630, MAP1B, ATP6V1B2, GOT2, ENPP1, LYPD4, GAS2L3, A2ML1, NKX6-1, ISG15, PKMYT1, TYMS, SERPINF1, USHBP1, SNCG, CERCAM, CDKN1A, CHRNE, LDLR, CTCFL, CENPT, RAD9B, LGALS3, EVI2B, PADI2, TRIB3, SGO2, SLC25A45, SLC2A5, FN1, PGP, DUSP4, ACSS2, CHP2, TRIP6, MLPH, ESYT3, SRCIN1, OTUD1, MAF, FRMD1
Column: Table1.xlsx-S6_Table-Unnamed_1

Paper: PMC12122448
